Paper: PMC9796879
Source: Rummagene, which extracts columns of genes from supplementary tables. Genes are given as human symbols even where the study used another organism, and not in the table's order.

Column: EXD-31-1699-s001.docx-0-Gene
Caption: See the Supplementary Materials and Methods in Appendix **S1**  Appendix S1. Supplementary materials and methods. Figure S1. IL‐38 expression in healthy human skin. Figure S2. Specificity of IL‐38 detection by immunofluorescence in human skin. Figure S3. Regulation of IL‐38 and differentiation marker expression in RHE and N/TERT‐1 cells. Figure S4. Inflammatory response in NHK cells overexpressing IL‐38. Figure S5. Specificity of IL‐38 detection by immunohistochemistry in human skin Figure S6. Localization of YAP and IL‐38 in cerivastatin‐treated NHK/38 cells  Click here for additional data file
Genes (5): KRT10 CCND1 FLG KRT14 GAPDH
